Paper: PMC11780198
Source: Rummagene, which extracts columns of genes from supplementary tables. Genes are given as human symbols even where the study used another organism, and not in the table's order.

Column: HAE-31-108-s001.pdf-28-CCL5; HAE-31-108-s001.pdf-28-CCL5_1; HAE-31-108-s001.pdf-28-CCL5_2; HAE-31-108-s001.pdf-28-CCL5_3
Genes (16): CXCL1, IFNA2, IFNA4, IFNA5, IFNA6, IFNB1, IFNG, IFNK, IFNL3, IL10, IL15, IL18, IL22, IL6, LTA, TNF

Column: HAE-31-108-s001.pdf-29-BAX
Genes (62): AKT1, BCL2, BCL2L1, CASP1, CASP7, CASP8, CASP9, CCL1, CCL22, CCL4, CCL5, CCR5, CCR7, CD4, CD40LG, CD44, CD80, CHUK, CXCL10, CXCL3, CXCL6, CXCL8, CXCR5, CYLD, EIF2AK2, ICOS, IFNB1, IFNG, IFNL1, IKBKB, IKBKE, IKBKG, IL15RA, IL17A, IL1A, IL1RN, IL23A, IL2RA, IL5, IL6, IL9, ITGA2, ITGA2B, ITGA5, LCK, MAP3K1, MAP3K14, NFKBIA, NFKBIB, NFKBIE, RAF1, REL, RELA, RELB, TBP, TNFAIP3, TNFRSF14, TNFRSF9, TNFSF10, TRAF1, TRAF2, VCAM1

Column: HAE-31-108-s001.pdf-29-BAX_1
Genes (62): AKT1, BCL2, BCL2L1, CASP1, CASP7, CASP8, CASP9, CCL1, CCL22, CCL4, CCL5, CCR5, CCR7, CD4, CD40LG, CD44, CD80, CD86, CHUK, CXCL10, CXCL3, CXCL6, CXCL8, CXCR5, CYLD, EIF2AK2, ICOS, IFNB1, IFNG, IFNL1, IKBKB, IKBKE, IKBKG, IL15RA, IL17A, IL1A, IL1RN, IL23A, IL2RA, IL5, IL6, IL9, ITGA2, ITGA2B, ITGA5, LCK, MAP3K1, MAP3K14, NFKBIA, NFKBIB, NFKBIE, REL, RELA, RELB, TBP, TNFAIP3, TNFRSF14, TNFRSF9, TNFSF10, TRAF1, TRAF2, VCAM1

Column: HAE-31-108-s001.pdf-30-IL3RA; HAE-31-108-s001.pdf-30-IL3RA_1; HAE-31-108-s001.pdf-30-IL3RA_2
Genes (25): BTLA, CADM1, CD1C, CD2, CD226, CD80, CD83, CD86, CLEC10A, CLEC4A, CLEC4C, CLEC9A, DPP4, FCER1A, FCER1G, ITGAM, ITGAX, LILRA2, LILRA4, LILRB4, NRP1, SIRPA, THBD, TNFRSF21, XCR1

Column: HAE-31-108-s001.pdf-31-IL1B; HAE-31-108-s001.pdf-31-IL1B_1; HAE-31-108-s001.pdf-31-IL1B_2; HAE-31-108-s001.pdf-31-IL1B_3
Genes (19): CCL5, CXCL10, CXCL2, IFI44, IFIT1B, IFNAR1, IFNAR2, IFNG, IFNGR1, IFNGR2, IFNL1, IFNLR1, IL6, IRF7, ISG15, MX1, OAS1, RSAD2, USP18
